Paper: PMC11902784
Gene lists read by software from the paper's tables and supplementary files (Rummagene). Names were converted to human gene symbols, whatever the organism studied; row order is not kept.

Column: sensors-25-01279.nxml-Table_6-Unnamed_0; sensors-25-01279.nxml-Table_7-Unnamed_0; sensors-25-01279.nxml-Table_11-Unnamed_0; sensors-25-01279.nxml-Table_12-Unnamed_0
Genes (5): TFF2, SP3, SP4, SP1, SP2
